Paper: PMC2593397
Source: Rummagene, which extracts columns of genes from supplementary tables. Genes are given as human symbols even where the study used another organism, and not in the table's order.

Column: v1.xml-Table_1-mHAg
Genes (16): CENPM, TOR3A, HMSD, UGT2B17, AKAP13, BCL2A1, TMSB4Y, USP9Y, DDX3Y, RPS4Y1, ARHGAP45, CTSH, SP110, UTY, KDM5D, PUM3
